Paper: PMC7131892 (part 182 of 222)
Gene lists read by software from the paper's tables and supplementary files (Rummagene). Names were converted to human gene symbols, whatever the organism studied; row order is not kept.

Column: NIHMS1554664-supplement-Sup_DataSet_6.xlsx-GO_Neuron_ASD-Unnamed_155
Genes (30): ABAT, ABRAXAS2, ADAM23, ATPSCKMT, CCT6A, CNOT1, COQ7, DCLK1, DSE, ECD, EPB41, GAMT, GPER1, GPR17, IGLL1, IRS1, KIF2C, KLHL28, MED13, OPRM1, OR6B3, POLR1G, POMP, PPP1R8, RFC3, RTKN, STK11, SYCP2, TBC1D4, THRA

Column: NIHMS1554664-supplement-Sup_DataSet_6.xlsx-GO_Neuron_ASD-Unnamed_156
Genes (31): ADTRP, ATP13A2, ATP13A3, CCR7, CNTN2, DDIT4, DNAJC1, ELL2, EPHB2, GDA, IQSEC1, ITGB6, LPGAT1, MBIP, MFHAS1, NECTIN2, NUF2, OR10J1, PGM2, PIWIL1, PSMC3, RFXAP, SLC6A4, SPTBN1, TAS1R2, TAS2R16, TNFAIP3, VAMP8, WASF1, WNK2, ZNRF2

Column: NIHMS1554664-supplement-Sup_DataSet_6.xlsx-GO_Neuron_ASD-Unnamed_157
Genes (31): AGTR1, ALDH1A3, CACNA1H, CACNB2, CIZ1, DAB2IP, DDX5, FBH1, GTF3C3, ITGA4, LDLR, LRP4, MAS1, MLPH, MMADHC, MRPS7, NR1D1, NR4A3, OR13D1, PFKFB2, POGZ, PTAFR, PTK7, RNF182, SET, SRRM1, STBD1, TAF10, UST, VIPAS39, ZFYVE28

Column: NIHMS1554664-supplement-Sup_DataSet_6.xlsx-GO_Neuron_ASD-Unnamed_158
Genes (31): ACSBG2, ACSL3, ARHGAP35, ATG14, CCL2, CCNA2, CCNH, CEND1, DAGLA, EIF2B2, GARNL3, HEATR1, HIKESHI, HSPA9, KCNC2, MIF4GD, OR9A2, PDHB, PPARD, PUM1, RAB3GAP1, RAB3GAP2, SDE2, SLIRP, SNX9, SPINK14, SPTBN1, TADA1, UBA7, UGP2, USP54

Column: NIHMS1554664-supplement-Sup_DataSet_6.xlsx-GO_Neuron_ASD-Unnamed_159
Genes (31): ABCG1, ARHGAP32, ARL8A, BCL11B, CCT5, CPEB2, CPN1, CSGALNACT2, DEFB118, DHX34, ESRRB, FCF1, GFAP, MAPK14, OR2AP1, PDGFRB, PLK2, PPP1R9B, PTGIS, RPL23, RTN4, SCN3B, SLITRK6, SMAD3, SOS1, STAT3, SUV39H2, TAF5L, UBE2E2, VPS4B, WEE2

Column: NIHMS1554664-supplement-Sup_DataSet_6.xlsx-GO_Neuron_ASD-Unnamed_160
Genes (31): ANXA1, ARRB1, CLU, COL1A1, DRD1, ELF1, ERRFI1, EXOSC8, FBXO4, FN1, HTR3A, KBTBD3, MAT2A, MBD6, MTRR, OR6C4, P2RX4, P2RY1, PLOD2, PRKAR2A, RARA, RASA1, RCL1, RHOB, RRBP1, SHC1, SIN3B, SPINK13, SRSF1, TRAF3, VNN1

Column: NIHMS1554664-supplement-Sup_DataSet_6.xlsx-GO_Neuron_ASD-Unnamed_161
Genes (31): ADGRB3, ADRA1A, ARHGAP20, ATP5MC2, BAG3, CACNG2, CALM2, CLU, ETF1, FASN, FRMD4B, G3BP1, GLB1, GOT2, KCNU1, LSAMP, MRPS26, NFKB1, OR6C2, OTUB1, PCYT1A, POR, RANBP2, RAP1A, RBSN, SAP130, SNRPA1, STAT1, VNN2, WDR55, ZNRF3

Column: NIHMS1554664-supplement-Sup_DataSet_6.xlsx-GO_Neuron_ASD-Unnamed_162
Genes (31): ABCB10, ALOX15, APAF1, ARHGAP29, ARHGEF2, B3GNT2, CXXC1, ELOVL6, EXOSC8, FAIM2, HHEX, HNRNPR, IL1B, KLHL24, OR10A7, ORMDL1, OTOG, PEX7, PIK3CA, PRPF4, PSD2, PSPC1, RALB, RAPGEF2, RPL27, SPATA6, SPINK8, STIM1, TRAIP, TXNDC9, USP39

Column: NIHMS1554664-supplement-Sup_DataSet_6.xlsx-GO_Neuron_ASD-Unnamed_163
Genes (30): ACTR3, ARHGAP24, BARD1, CACNB3, CCT6B, DHX9, DLG4, DOCK7, DOK3, EIF2S2, HDLBP, INSIG2, KAT6B, LDLR, NUP35, OR1E1, PFKFB3, PIK3CA, PKP4, QKI, QRFP, RAD21L1, SEMA4F, TARDBP, TNIP2, UBOX5, UFSP2, UTP20, VPS26A, ZIC1

Column: NIHMS1554664-supplement-Sup_DataSet_6.xlsx-GO_Neuron_ASD-Unnamed_164
Genes (30): AGO3, ANGPTL8, ATP1A4, BBS5, BRIP1, CHRND, DIS3L2, EPB41L5, FGD2, GHR, HAS2, HNRNPU, HOXA10, INO80E, KLHL33, LRRK2, NCF2, NR1D1, NSMCE2, OPTN, OR3A1, PARK7, PGK2, PPARGC1A, PPIG, RAP1GDS1, SNAP25, TENT4B, TRPV3, WIPF3

Column: NIHMS1554664-supplement-Sup_DataSet_6.xlsx-GO_Neuron_ASD-Unnamed_165
Genes (29): APOE, ASL, ATG101, BRPF1, BSX, CAPZA1, CCNA2, CHRM1, CIRSR, EXOC8, FABP1, GNA12, INSR, ITGB6, KRAS, OR6K6, OTUD3, P2RX3, PCDH8, RANBP2, RGS3, RPL21, SFTPA1, SLC27A6, TESMIN, TRAP1, TRIM69, TRMT1L, YME1L1

Column: NIHMS1554664-supplement-Sup_DataSet_6.xlsx-GO_Neuron_ASD-Unnamed_166
Genes (31): AGXT2, APOC1, ATP6V1G1, AUTS2, COPS4, DOK2, EDN2, FOLR1, GDNF, GIT2, GMFB, GNAT2, GTF3A, ING1, ITGA4, KIF25, KLHDC8B, LGALS8, METTL16, MYOG, NCKAP1L, OR10Q1, PGAM1, PRKCE, RAB29, RAC1, RASA1, RNF17, SPESP1, USP38, WDFY3

Column: NIHMS1554664-supplement-Sup_DataSet_6.xlsx-GO_Neuron_ASD-Unnamed_167
Genes (31): ADAM30, AHCYL1, ANXA5, ARTN, ATF4, ATG4C, BMP2K, C4BPA, CCNA1, CD46, CDKN2A, CTBP1, DBNL, DSCC1, EHHADH, FYRD1, GAD1, GPHN, GRTP1, LCN6, MTERF4, MYO5A, OR2A4, PTGES3, RBKS, RPL5, RPS15, SLC27A1, TACC1, USP50, ZNRF1

Column: NIHMS1554664-supplement-Sup_DataSet_6.xlsx-GO_Neuron_ASD-Unnamed_168
Genes (30): ABHD17C, ANGPT1, ARFIP1, BMAL1, BNIP2, C4BPB, CAPNS1, CDKN2A, CDO1, CRTC2, CYP27B1, DMBX1, FHL2, GAA, HELZ2, IL13, IPO13, KLHL32, KRT17, MYO7A, NIT2, NT5C3A, OR10K2, PDP2, PDX1, PRDX1, RPL5, SHC3, USP47, VTCN1

Column: NIHMS1554664-supplement-Sup_DataSet_6.xlsx-GO_Neuron_ASD-Unnamed_169
Genes (30): ABI1, BECN1, CBFA2T3, CDK1, CDKN1B, CNN3, DPP4, DYNC2LI1, ECD, FLCN, IL6ST, IQGAP1, MICAL2, MRPS12, NADSYN1, NOTCH1, NR1H2, OR51E1, PCCB, PGAM1, PLCG1, RAB3B, RAB3GAP2, RND3, RPS3, SENP3, SETD1B, SYTL3, TRMT13, UBE2H

Column: NIHMS1554664-supplement-Sup_DataSet_6.xlsx-GO_Neuron_ASD-Unnamed_170
Genes (30): ABCG5, ADRA2A, AMER2, ARHGAP17, ATG14, EIF2AK4, FGF23, GAMT, HEATR3, HMGA2, IL2RA, INPP5F, IRF1, OR56B4, P2RY6, PRDX6, PRELID1, PRKAB2, RBP1, RPAP2, RPL22, RPS6KA4, SLC22A13, STXBP1, TEX15, TRIR, UBB, UNC45A, VDR, ZFP91

Column: NIHMS1554664-supplement-Sup_DataSet_6.xlsx-GO_Neuron_ASD-Unnamed_171
Genes (30): APOC1, CCT8, CNOT2, CXCL10, DCAKD, ESYT2, FSHB, FTO, GABBR2, GPR52, HNRNPA2B1, ILF3, KIF11, KLRD1, MAPKAP1, MYH2, NFRKB, OR56A1, PARK7, PDE1B, PFKFB4, PIWIL4, PPP1R1C, PRKAA2, PTEN, PTH, RNF220, SGSM2, WDR24, ZFYVE1

Column: NIHMS1554664-supplement-Sup_DataSet_6.xlsx-GO_Neuron_ASD-Unnamed_172
Genes (30): ARHGDIA, ARRB1, C3, CABP1, CBX4, CCN2, COQ2, CPAP, CSPG5, CXCL11, DENND1A, DSG1, FGGY, GFI1, GIGYF2, KIF20B, MRM2, NCAN, NGDN, NHLRC1, OR52E4, PPARG, PUM1, RASGRP3, RHOU, RWDD1, SMUG1, TICAM1, USP32, ZFYVE19

Column: NIHMS1554664-supplement-Sup_DataSet_6.xlsx-GO_Neuron_ASD-Unnamed_173
Genes (30): ADTRP, ANXA1, ARHGEF2, CYP2E1, DNA2, DPY30, ELOF1, EMC6, EXOSC9, FARP1, GNA13, ITPKA, KBTBD12, MBD1, MORC3, NMNAT1, NMS, OR52N2, P2RY12, PHC2, PLEKHF1, PPL, PPP1CA, RAN, RBCK1, SCAP, TADA3, TBCD, TRIM36, TRIR

Column: NIHMS1554664-supplement-Sup_DataSet_6.xlsx-GO_Neuron_ASD-Unnamed_174
Genes (30): ABCC12, ACADL, ACSF3, ADAM10, ASXL1, BPIFB1, CCNO, CD36, COP1, COQ2, DOCK7, EVI5L, EXOSC9, HOOK1, KDR, LMNA, NTF4, OR52N1, OSBPL2, PFKFB2, PLEKHG4B, PPARD, PRKAA1, PTAFR, PYGO2, RPL36, SUMO2, TEK, TJP2, TUB

Column: NIHMS1554664-supplement-Sup_DataSet_6.xlsx-GO_Neuron_ASD-Unnamed_175
Genes (29): ACTR2, AGO2, ARHGEF19, ASS1, AXL, CETN3, CLOCK, DHX38, EIF2AK4, ETV5, FFAR2, GBP2, GPS2, ITGB1BP1, MRPL34, OBSCN, OPRM1, OR52N5, P2RY1, PARP10, PECR, PLEKHG1, PPP1R3B, PRCC, PTEN, SSX2IP, TEC, WDSUB1, YEATS2

Column: NIHMS1554664-supplement-Sup_DataSet_6.xlsx-GO_Neuron_ASD-Unnamed_176
Genes (30): AHCTF1, ANGPTL3, ARL6IP1, ATAD1, ATP1B1, C1QTNF1, CCR7, CD46, CTNNAL1, DHFR2, DZIP1, FASTKD3, FGD5, GGT7, GPLD1, KATNB1, KLF15, MOCS3, NUP35, OR56B1, PIP5K1A, PRKAG3, PXK, QRSL1, RGS8, SELENOP, SIAH1, TBC1D15, USP19, VPS13C

Column: NIHMS1554664-supplement-Sup_DataSet_6.xlsx-GO_Neuron_ASD-Unnamed_177
Genes (30): ABCA8, ACSS2, B4GALNT1, BUB3, CAVIN2, CIT, CNN3, CNOT1, DDX27, DHTKD1, DUSP10, ELMO1, EPCAM, KIF5B, KYNU, LEP, LGALS12, MSX1, NR1D1, NR2E1, OR52N4, PELI1, RCE1, RGS5, SENP2, SERPINE2, SESN2, SHANK3, SNX6, USP8

Column: NIHMS1554664-supplement-Sup_DataSet_6.xlsx-GO_Neuron_ASD-Unnamed_178
Genes (29): ATP1B1, CCT3, GATAD2B, GK5, GNL3, HABP4, HMGCS1, IDO1, IRF3, KLHL27, MPHOSPH10, NT5C, OR5AK2, PCMT1, PKN1, PRKAG1, PSMD1, PXDC1, RASA2, RGS16, SCP2, SEPTIN11, SH3BP4, SKA1, STAB2, TJP2, TRIAP1, TSGA10, VAV3

Column: NIHMS1554664-supplement-Sup_DataSet_6.xlsx-GO_Neuron_ASD-Unnamed_179
Genes (29): ATP8B2, BLK, DUSP11, GABRG2, GAL3ST3, GNA13, HMGCS2, IDH2, KLHL14, MAP1S, MASP1, MRPS25, MYCBPAP, NR1H2, OPTN, OR5M8, PARK7, PLA2G1B, PPP3CA, PTAFR, PYHIN1, RPL23, RRP36, SEPTIN14, TIAM1, TNN, TOMM20, TOR1AIP1, WDR82

Column: NIHMS1554664-supplement-Sup_DataSet_6.xlsx-GO_Neuron_ASD-Unnamed_180
Genes (29): ACLY, ATP6V1C2, BRIP1, CHMP2A, CLSTN3, DAB2IP, DCLK3, DROSHA, GRHL1, ITPA, MDM4, MECR, NRG1, NSMCE2, OR6T1, PLEKHA2, POLR2D, PRDM9, PREX1, PTPN2, RNLS, RPL27, STXBP5L, TEK, TGFBI, TICAM1, TRH, VCPIP1, XPO5

Column: NIHMS1554664-supplement-Sup_DataSet_6.xlsx-GO_Neuron_ASD-Unnamed_181
Genes (29): AARS2, ABCG8, ATG4D, B3GNT4, BUB1B, CSE1L, DGKI, DTX3L, EAF1, HNRNPR, IGLL1, KLHL9, LIN28A, LPAR3, NSD1, OR8D4, PDE4D, PDGFRA, PDPK1, PLA2G4A, PPARA, PRKAB2, RNF34, SKIL, SLIT2, SORBS3, TLR4, TMPO, TRAF6

Column: NIHMS1554664-supplement-Sup_DataSet_6.xlsx-GO_Neuron_ASD-Unnamed_182
Genes (29): AGO3, ANXA1, ARRB2, BRD7, CLK2, CTSV, DQX1, ENTPD5, GCH1, HAO2, KIT, MRAS, NFKBIZ, NR3C1, OR52D1, P2RY6, PLD2, PSMD2, PTCD3, PTK2B, RIOK1, SESN2, SMURF1, SYT9, TBCK, TRIM25, WDR33, XPO5, ZC3H12A

Column: NIHMS1554664-supplement-Sup_DataSet_6.xlsx-GO_Neuron_ASD-Unnamed_183
Genes (29): ABCA12, ACADM, ARRB1, ATP5IF1, CAT, CDC25C, CEBPB, EAF2, EEFSEC, ENO4, EPM2AIP1, EREG, GOLM1, IQGAP2, LPAR3, MINK1, ODF2, OR52H1, PCID2, PER2, PRKCD, RPP40, SEC14L1, SEPTIN7, SMAD2, SMAD5, TAF10, UBE2J1, WASF2

Column: NIHMS1554664-supplement-Sup_DataSet_6.xlsx-GO_Neuron_ASD-Unnamed_184
Genes (29): AKR1A1, APP, AUTS2, CALD1, CD36, CTSV, DGKQ, DZIP3, EEF1E1, EIF5A, GAP43, GFAP, GGA3, GLRX, LBP, METTL16, MITD1, MYO10, OR8H1, PHLDA2, POP5, PRKAA1, RANBP3L, RASA1, RPL5, RUVBL1, THBS1, TPK1, UBE3A

Column: NIHMS1554664-supplement-Sup_DataSet_6.xlsx-GO_Neuron_ASD-Unnamed_185
Genes (28): ACSL5, APOBEC3A, ARHGAP26, ARHGAP35, ATP6V1E1, BCAN, C2CD2L, CACNG8, CGA, DMRT1, ERAL1, FAAH, GIPC1, GTF2H2, HAP1, IDH2, ITGAV, KMT2D, NECTIN2, OR5T1, PIWIL1, PJA2, PLAU, PSPN, RAD23A, TERT, WNT9B, XRN1

Column: NIHMS1554664-supplement-Sup_DataSet_6.xlsx-GO_Neuron_ASD-Unnamed_186
Genes (28): ABCD3, ADGRE5, AGAP2, APOBEC3F, ARHGAP18, ARPC1B, DDX46, EPB41, EXT1, FOXP1, GFRA4, GTF3C4, IGHMBP2, KALRN, KCNH1, KIAA1586, KNL1, LEP, OGDHL, OR5T2, RASGRP1, SERINC3, SHH, SPPL2A, TBC1D5, TRIM13, VAPB, YOD1

Column: NIHMS1554664-supplement-Sup_DataSet_6.xlsx-GO_Neuron_ASD-Unnamed_187
Genes (29): ALOX5AP, ARF1, ARHGAP18, BCL2L10, C1QTNF12, CDK4, DUT, ELOVL2, G3BP1, IFIH1, LRP1, LRRFIP1, MIS18A, NAPSA, OR2Z1, PDZK1, POLR1B, PROX1, RALGDS, RPS15A, SEMA7A, SETD5, SHMT2, SMPDL3B, SNX32, SUN1, TBC1D20, TIAM2, UBE2QL1

Column: NIHMS1554664-supplement-Sup_DataSet_6.xlsx-GO_Neuron_ASD-Unnamed_188
Genes (29): AHNAK, ATP6V1B2, BRDT, CDK5, CNIH3, COMMD1, CXCL9, GTF2F1, HSD17B4, ING5, KBTBD13, MBD4, MCF2L, NARS1, NCAPG2, NPPA, OR8K5, OSBPL9, PNP, PPP1R2, RGS20, SDC4, SHC1, SMPD2, SON, STAT1, THEMIS2, USP18, VPS25

Column: NIHMS1554664-supplement-Sup_DataSet_6.xlsx-GO_Neuron_ASD-Unnamed_189
Genes (29): ACTR1A, AGO4, AGT, APOA1, ARHGAP39, ARMC7, ATP6V0D2, CALM3, CDC42EP3, DTD1, ENPEP, EXOC4, HACD2, IGFBP5, KCNE3, LDHA, LUC7L2, OR8H3, PGP, PKP4, PLEKHG3, PSMD13, RNF103, RPL36, STX16, SYK, SYT12, TET2, TRAF3

Column: NIHMS1554664-supplement-Sup_DataSet_6.xlsx-GO_Neuron_ASD-Unnamed_190
Genes (29): ABCB9, AGO3, AHNAK, ALG10B, ALKBH4, ARHGEF3, CNR1, FADS2, FGD3, HAUS6, HTR2B, IL1B, KDM3A, KLHL41, LSM7, MNS1, NAXD, OR8H2, PPP3CA, PRKAB2, PRKN, RFTN1, RGS10, SIN3A, SPTBN2, SYNCRIP, TMEM108, USP7, WRN

Column: NIHMS1554664-supplement-Sup_DataSet_6.xlsx-GO_Neuron_ASD-Unnamed_191
Genes (29): ALDH8A1, ANXA1, ARFGAP2, C19orf12, CD27, CDK4, DHFR, DHX37, EFNB2, FHL2, GRIN1, KLF4, LGALS3, LSM4, MCRS1, OR5AS1, PEDS1, POMK, RAB3IP, SBDS, SETMAR, SNCA, SNX31, SPRY1, SURF2, SYCE2, SYCP3, TAF3, VASP

Column: NIHMS1554664-supplement-Sup_DataSet_6.xlsx-GO_Neuron_ASD-Unnamed_192
Genes (28): AKAP9, ANK2, ATP6V1G3, CDC42EP2, CEP57, DAB2IP, DHX9, EIF6, EMG1, ERRFI1, EXOSC2, FBXO8, IRS2, MFGE8, MMP24, NR4A3, OR6S1, PITPNA, PSAT1, RAF1, REXO4, RPL23, SCN4B, SDR16C5, SPC24, TARBP2, TRIM21, TRRAP

Column: NIHMS1554664-supplement-Sup_DataSet_6.xlsx-GO_Neuron_ASD-Unnamed_193
Genes (28): ACOT2, ANO6, CDC42EP1, DDX4, DGKZ, DHH, F2RL2, GAN, GLRA3, IQGAP1, KTN1, MGAT1, NFS1, NOLC1, NR5A1, OR4C6, PARK7, PPP1CC, PSMD12, RC3H1, RGS18, SDS, SH3PXD2B, SSTR5, TADA3, TRIM5, TRMT5, VASP

Column: NIHMS1554664-supplement-Sup_DataSet_6.xlsx-GO_Neuron_ASD-Unnamed_194
Genes (29): ANKRD17, BRCA2, CCL21, CCNF, CCT2, CD19, CWC15, DNAI4, DOCK1, DOCK4, EIF4E2, ESRRB, F2RL1, FBXO17, FLRT3, GABRA6, HNF1A, INS, INTS11, ITGAX, MDM4, OR4P4, PPARA, RAG2, RAP1A, RELA, RPL27, TRIM22, TSPAN8

Column: NIHMS1554664-supplement-Sup_DataSet_6.xlsx-GO_Neuron_ASD-Unnamed_195
Genes (28): ABCA1, AMER3, ASAP2, CHD1, CLEC10A, ELOVL3, EPS15L1, ERFE, GABRB2, GNAL, HDAC1, HTD2, IPPK, LIN28A, MBD5, MRPS9, MSL2, NHLRC1, OR4C15, PLK1, PNPLA8, PRKAA1, RRAS, SAP18, SERGEF, SSTR1, TAL1, TGS1

Column: NIHMS1554664-supplement-Sup_DataSet_6.xlsx-GO_Neuron_ASD-Unnamed_196
Genes (28): ABCA9, BAG3, CHP2, DOCK1, F2, FBP1, FLRT1, GLRA1, GLS2, GPAM, GPS2, IDH1, IGF2BP3, KLHL21, LIPT2, MACF1, NR5A2, OR4A15, PRKAA1, SLC5A8, SMARCA4, SNX18, STK40, TBC1D14, TNFRSF11A, TSSK4, UBA52, USP6

Column: NIHMS1554664-supplement-Sup_DataSet_6.xlsx-GO_Neuron_ASD-Unnamed_197
Genes (27): ABCA6, AIF1L, AMPD3, ARF6, BBS4, FGF2, GK2, GLUL, IL6, ITGB4, KCNE1, METTL16, MTHFD1L, OR4A16, PADI2, PAICS, PITPNB, POU4F2, RABGAP1L, RUVBL1, SFTPD, SGO2, SHC2, SMAD3, ST20-MTHFS, STAC2, TENM2

Column: NIHMS1554664-supplement-Sup_DataSet_6.xlsx-GO_Neuron_ASD-Unnamed_198
Genes (26): ABCA5, ABHD2, ABL2, ACAT2, ARHGEF40, CDYL, CLASP2, CYP27A1, DGCR8, ETFBKMT, F2R, ID3, KDR, KRAS, LDHA, LRRTM2, NUP214, OR52K2, RASGRP3, RPH3AL, SDHAF3, SGF29, SH3BP4, STAT3, TACO1, VPS4A

Column: NIHMS1554664-supplement-Sup_DataSet_6.xlsx-GO_Neuron_ASD-Unnamed_199
Genes (26): ACP1, ADGRB1, AMIGO1, ARID1A, ATP5MC3, CD180, CDC42EP1, CDC42EP5, EPHX2, ERN2, GABRR1, GLIPR1, HNRNPU, HRH1, MAP2K2, MRPL47, NFATC2IP, OR52A1, OSGEPL1, PIK3C2B, PKIG, RANBP2, SUCLA2, TAF4B, TPRA1, XPO7

Column: NIHMS1554664-supplement-Sup_DataSet_6.xlsx-GO_Neuron_ASD-Unnamed_200
Genes (26): AFDN, AKAP7, ASAP1, ATP6V1C1, CEP131, CHRNB3, CHST12, DHH, DNAJC1, ELL3, ENPP1, FES, GALR2, GNL3, IRAK2, LARS1, LYPLA1, MYO1B, NMD3, NR4A2, OR6B2, PTPN12, PTPN7, RAB4A, RPS15A, SUMO4

Column: NIHMS1554664-supplement-Sup_DataSet_6.xlsx-GO_Neuron_ASD-Unnamed_201
Genes (26): ABAT, ADPRHL1, ARG1, CDC25A, CDC42EP1, CHRNA6, DMAP1, FBH1, ICE2, KIF5A, MRPL50, MTHFS, NECTIN2, OR5P3, PAK4, PKP4, PLCB1, PTPN22, RB1, RDH10, ROBO1, RPE, SMAD4, SNUPN, TRIP12, VAV3

Column: NIHMS1554664-supplement-Sup_DataSet_6.xlsx-GO_Neuron_ASD-Unnamed_202
Genes (26): ALDOB, ANXA2, CAVIN4, INTU, LAMTOR5, MYOD1, NCOA2, NKX2-5, OR2V2, PTPN22, PUM1, RAC2, RNF212, RPL35, SCPEP1, SIGMAR1, SIN3A, SLC5A3, SNX9, SREK1, TCF21, TDRD9, THY1, TPGS1, TRPM8, YIPF2

Column: NIHMS1554664-supplement-Sup_DataSet_6.xlsx-GO_Neuron_ASD-Unnamed_203
Genes (26): ADAP2, AFDN, AGO4, AKAP13, ARHGEF16, BBS4, CCNT1, DMRTC2, DNAAF1, ECHDC2, FLNC, FOXO3, FPGS, MAD2L1, MTOR, MYC, NTRK2, OR10G7, RAB5A, RASA2, RSAD2, SCN5A, SUPV3L1, SUZ12, TOR1AIP2, UBQLN1

Column: NIHMS1554664-supplement-Sup_DataSet_6.xlsx-GO_Neuron_ASD-Unnamed_204
Genes (26): ACTN4, ANAPC10, ARHGAP22, BAAT, CAMK2G, CASQ2, CDK1, CFHR4, CXXC1, CYP1A1, EIF4A2, EPS8L1, FABP3, GNAQ, KRI1, LRRC55, OR4Q3, PCLO, PLEKHG5, RPS6, SLC35B4, SOD1, STAC, TAF7, TUT4, USP30

Column: NIHMS1554664-supplement-Sup_DataSet_6.xlsx-GO_Neuron_ASD-Unnamed_205
Genes (26): ADD3, ARAP1, ATP2B2, AZIN2, BAG4, CFHR5, COL5A1, CPEB2, CRTC3, CYP2C9, DCLK2, DHX34, EPHA5, GHSR, LCMT1, NGDN, OR4F15, PALLD, PER1, PKD2, PLA2G6, PTTG1, RAB11FIP4, RASGRP1, SNX14, TATDN2

Column: NIHMS1554664-supplement-Sup_DataSet_6.xlsx-GO_Neuron_ASD-Unnamed_206
Genes (26): AJUBA, CFL1, CYP2C8, DDX19B, DTD2, DYRK1A, GATA2, LIAS, LIN7C, LRRC26, MAEL, MAP3K7, MAPT, MBTPS1, NARS2, OR4M2B, PAK4, PDE6D, PPP1CB, PUM1, RASA1, SHH, SIX2, SPP1, SYNCRIP, TBC1D5

Column: NIHMS1554664-supplement-Sup_DataSet_6.xlsx-GO_Neuron_ASD-Unnamed_207
Genes (26): ADCY10, C5AR2, CDC25C, CH25H, CHMP4C, CNN1, DGKI, DRD1, DRD2, EHMT1, FGF23, GANC, GLRA1, GTPBP3, LACRT, LAMA5, MRPL15, MYO1E, MYOG, NCOR1, NT5E, OR1G1, PYGO1, RBSN, RHOD, SESTD1

Column: NIHMS1554664-supplement-Sup_DataSet_6.xlsx-GO_Neuron_ASD-Unnamed_208
Genes (26): AGAP1, ARHGEF16, ATIC, DNAH3, GCGR, GFRA3, HTR2B, HTR3B, KIF3A, KLF9, NECTIN2, NPY2R, NSUN5, OAZ3, OR51B4, PIK3R5, PKIA, PLA2G2A, PRR5L, SCAI, SETD2, THBS1, TWIST1, UBQLN1, WASHC5, ZC3H18

Column: NIHMS1554664-supplement-Sup_DataSet_6.xlsx-GO_Neuron_ASD-Unnamed_209
Genes (26): ADAMTS4, AFDN, AKR1D1, ARHGAP27, ASNSD1, DIAPH1, DRAM1, DYNC1I1, EPS8L1, GNA12, GRIK4, HAVCR2, HORMAD1, NET1, NR4A3, OR52E8, PAN2, PPP1R3G, QRSL1, REEP3, RPLP1, RUVBL2, SERPINA5, SOD1, STAC3, TRIM8

Column: NIHMS1554664-supplement-Sup_DataSet_6.xlsx-GO_Neuron_ASD-Unnamed_210
Genes (26): ACTN4, ATP5MC1, CD36, CREB3L4, CYP4F2, ECD, EGF, EP400, ESRRB, EXOC4, EXOSC2, GNRH1, GPM6A, LILRB2, NOXO1, OR5P2, PLRG1, RGS12, RNASEL, RPEL1, RSL24D1, SIK1, SKA3, SON, TNK1, VPS36

Column: NIHMS1554664-supplement-Sup_DataSet_6.xlsx-GO_Neuron_ASD-Unnamed_211
Genes (26): ABR, ABRA, ACADS, ANXA4, ARF6, ARPC1B, ATP13A2, CALCOCO2, CARM1, CSAD, DHX9, DLG2, GFAP, GPAM, HDAC3, KMT5A, LLGL1, LRPPRC, MAP3K7, NCAM1, NKX1-1, NOL11, NPHP1, OR2T34, PSKH1, TRDN

Column: NIHMS1554664-supplement-Sup_DataSet_6.xlsx-GO_Neuron_ASD-Unnamed_212
Genes (26): ABCG1, ABRAXAS2, ANXA6, ARHGAP35, CYP4A11, DNAJB1, EIF2AK3, GATA4, HRAS, INS, ITPR1, LPGAT1, MS4A2, MSX2, OR52L1, PAK4, RAF1, RC3H1, RPL27, RPS24, SLC27A2, SPAG16, TESPA1, U2AF1, VPS33B, WDTC1

Column: NIHMS1554664-supplement-Sup_DataSet_6.xlsx-GO_Neuron_ASD-Unnamed_213
Genes (26): AKAP12, ARFIP2, BANP, CACNA1C, CC2D1A, CCK, CCN1, CHTOP, CYP1A1, ENTR1, GPAA1, ITGB1, KALRN, KCTD13, LIN28A, MGAM, OR56A4, PFKFB2, RECQL4, RHBDD1, RNASEH2B, SECISBP2L, STAM, SUMO3, TEC, UFM1

Column: NIHMS1554664-supplement-Sup_DataSet_6.xlsx-GO_Neuron_ASD-Unnamed_214
Genes (25): ACSL3, ANK3, ARFIP2, ARHGAP1, C2CD4A, CAP1, CD226, CYP1A2, E2F7, HNRNPD, JUP, LMNA, NELFA, NPSR1, NUDT15, OR2T10, PSMC2, RALGDS, RC3H1, RGL1, RRP8, SMAD9, STX17, TBC1D14, TMF1

Column: NIHMS1554664-supplement-Sup_DataSet_6.xlsx-GO_Neuron_ASD-Unnamed_215
Genes (24): ABRA, ATP6V1G1, CHP1, CNOT6L, DLG4, DLG5, EGR1, EIF4A1, FER, GPSM1, IGF2BP3, MAML1, NCOR1, OR4F6, PTGIS, RAC1, RAN, RHOG, RORC, RPL27, SMURF1, SMYD3, SPATA16, ZFYVE19

Column: NIHMS1554664-supplement-Sup_DataSet_6.xlsx-GO_Neuron_ASD-Unnamed_216
Genes (25): ANGPTL3, ARF1, ASTN1, CABS1, CLTC, FASTKD4, GRSF1, JUN, KCNJ11, LEP, MTSS2, MUC1, MYO1G, NR2C1, OPA1, OR10J5, PCK1, PLAA, PPA2, PPFIA1, PTPRO, RACGAP1, RBBP4, U2AF1L4, WEE1

Column: NIHMS1554664-supplement-Sup_DataSet_6.xlsx-GO_Neuron_ASD-Unnamed_217
Genes (25): AFG2A, AGTR1, ALDOB, CASP1, CLU, CTDNEP1, CYGB, DNAI3, FARP1, GABRA2, GRB2, MCEE, MORF4L1, NXT1, OR1D2, OSBPL1A, PLK1, SLC14A2, TANK, TBC1D24, TMEM204, TRPV2, UQCC3, UTP3, YARS2

Column: NIHMS1554664-supplement-Sup_DataSet_6.xlsx-GO_Neuron_ASD-Unnamed_218
Genes (25): ADGRA3, BLK, DMAP1, DNAJB4, FNBP1L, GLO1, GOLGA2, GPR35, GRID2, HFM1, KIF18A, METTL14, MPRIP, OR4N5, P2RX2, PFKL, RIN2, RPL35, RUBCN, SETD4, SRSF2, TARBP2, TECPR1, TNS4, TOE1

Column: NIHMS1554664-supplement-Sup_DataSet_6.xlsx-GO_Neuron_ASD-Unnamed_219
Genes (25): ABI1, C2CD4B, CD8A, CDC42EP3, CDC42EP4, CRY2, DENR, DGKQ, E4F1, ERCC3, FLOT2, GOT2, LARS1, MAGOH, OR56A3, PTPRA, RAB1A, RELN, RPS6, RRS1, SPATA9, SPOCK1, TET3, TRPC4, WDTC1

Column: NIHMS1554664-supplement-Sup_DataSet_6.xlsx-GO_Neuron_ASD-Unnamed_220
Genes (25): ANXA7, ARHGEF11, CALR, DAB2IP, DCTN4, DHX57, ELP3, FGD6, FLT3, GRAP, HOMER1, HTT, INSIG2, MCRS1, MGST3, MPLKIP, OR51M1, PLXNB1, PRKAA2, RPLP1, SNCA, STRA8, SWAP70, SYT3, WARS1

Column: NIHMS1554664-supplement-Sup_DataSet_6.xlsx-GO_Neuron_ASD-Unnamed_221
Genes (25): ALKBH7, ARNT, CDK7, F2, GABARAPL1, GRIA4, MPRIP, MYOG, NR6A1, NUMB, NUP62, OR6A2, PAK2, PIK3R1, PLCG2, PNPT1, RANBP3L, RBM15, RFC4, SUMO2, THY1, TICRR, TLR4, USP39, XPO4

Column: NIHMS1554664-supplement-Sup_DataSet_6.xlsx-GO_Neuron_ASD-Unnamed_222
Genes (25): ABCA1, C1QTNF2, C3, CENPX, CNPY3, CPNE1, EFL1, ENPP3, FARP1, GRPEL2, HCLS1, KL, KRAS, LDHA, LRPPRC, MSL1, NOTCH1, OR6C70, PKLR, SMC6, SPATA13, TCAF1, THUMPD3, TMBIM6, ZC3H7A

Column: NIHMS1554664-supplement-Sup_DataSet_6.xlsx-GO_Neuron_ASD-Unnamed_223
Genes (25): ARC, ARGLU1, ARHGEF37, DEGS1, ERN2, HERC4, HNRNPA2B1, IRF4, KIF27, KPNA2, NOC2L, NOSTRIN, OR2V1, PANK2, PDCD6IP, PGM5, PIRT, RPL3L, RPS24, RRAS2, SBF2, STXBP5, TNFRSF21, UTRN, VPS33A

Column: NIHMS1554664-supplement-Sup_DataSet_6.xlsx-GO_Neuron_ASD-Unnamed_224
Genes (24): ADAMTS8, ALDH1A1, CDK1, CELF1, DNA2, GAS6, GRM1, INHBA, NARS1, NR1D1, NUMB, OR7A17, PLA2G4B, PRKD1, PYCR2, RASA2, RIPK1, RNF222, RPS2, RYR2, TIAM2, VAV3, VPS37B, WRN

Column: NIHMS1554664-supplement-Sup_DataSet_6.xlsx-GO_Neuron_ASD-Unnamed_225
Genes (25): ANXA1, ASAP1, ATP5F1C, BCR, CNBD2, FSCB, GAPVD1, OR1A2, OR5D18, PIWIL4, PTTG1IP, RAMP3, ROCK2, SLA, SSB, STAR, STAT5A, STK39, THNSL2, TLR2, TOB1, TWF2, ULK3, VPS72, YWHAQ

Column: NIHMS1554664-supplement-Sup_DataSet_6.xlsx-GO_Neuron_ASD-Unnamed_226
Genes (24): APP, ARHGAP12, CALM1, CEMIP2, CRB1, DDX21, DDX60, EDN2, ERLIN2, FASTKD1, GADL1, GNA14, HIPK1, IL2RA, MAP1LC3B, NRGN, OR10T2, PAX5, PPP1CA, PRKD1, SBK2, TRIM24, VIPAS39, YARS1

Column: NIHMS1554664-supplement-Sup_DataSet_6.xlsx-GO_Neuron_ASD-Unnamed_227
Genes (25): ACTR2, AGO4, BOLL, C15orf62, CFL1, CLTC, DDX54, DOC2B, DOCK2, DSC2, FEV, GJC2, GNAQ, GRIA1, HNRNPD, IDUA, OR6P1, P2RX4, PLIN2, PSMC3, RPL11, SCD5, STING1, TRRAP, TSC1

Column: NIHMS1554664-supplement-Sup_DataSet_6.xlsx-GO_Neuron_ASD-Unnamed_228
Genes (24): APC, ARHGAP42, ATP9B, BARHL2, C1RL, CWC22, DDX4, DRD1, ENOPH1, GRIP1, HDAC2, ITPR2, NF1, NOS1AP, NRBF2, OR9Q1, PDE5A, PDGFRA, PNKD, RMC1, TES, TIAM1, TNKS, TUT4

Column: NIHMS1554664-supplement-Sup_DataSet_6.xlsx-GO_Neuron_ASD-Unnamed_229
Genes (24): ANKRD1, ANXA1, ARHGEF12, BAG5, CATSPER3, CBR4, CMTM3, CNOT6L, ECHS1, EEF1A1, ELP2, FLNB, KIF7, KLB, KPNA7, MRPL24, NPC1, NR4A1, NUAK2, OR9Q2, PIWIL2, STIMATE, TIAM1, ZNRD2

Column: NIHMS1554664-supplement-Sup_DataSet_6.xlsx-GO_Neuron_ASD-Unnamed_230
Genes (24): AGO2, BHMT, BICDL1, CARS2, CLPX, LAMTOR1, LCP1, MERTK, NPAP1, NRG1, OR10H1, PDPK1, PIRT, POR, PYHIN1, SGSM1, SORCS3, STMN3, TARS2, TDG, TES, TOPAZ1, TOPORS, TP53

Column: NIHMS1554664-supplement-Sup_DataSet_6.xlsx-GO_Neuron_ASD-Unnamed_231
Genes (24): AHI1, ANP32A, CABYR, FADS1, GAD1, GPNMB, IFI16, KATNAL2, KIT, KPNA4, LDB1, LGSN, LPAR1, LRFN2, MICAL1, MIF, MIMS2, MRPL9, OR13F1, PLK3, RPTOR, SKAP1, TBC1D21, WDR36

Column: NIHMS1554664-supplement-Sup_DataSet_6.xlsx-GO_Neuron_ASD-Unnamed_232
Genes (24): ARRB2, ASZ1, BZW2, CD320, CTR9, CYP39A1, DENND4B, EIF2D, FLNB, IVD, LIG4, MTO1, NCOA3, NF2, NPTN, OR13C8, RAB11FIP5, SHANK3, SKIC8, SPPL3, TBC1D2B, THOC7, TM7SF2, TRIM65

Column: NIHMS1554664-supplement-Sup_DataSet_6.xlsx-GO_Neuron_ASD-Unnamed_233
Genes (24): ADRA2A, ARHGEF15, ARHGEF4, ATP5PD, CBFA2T3, DBNL, FXYD1, GHRL, LDLRAP1, LMO7, NAT10, NEIL1, ODF1, OR2AK2, PDE2A, PMEPA1, PPP2R2D, PRMT6, PSPH, RCHY1, SRP9, TBC1D16, VAV1, WDR45B

Column: NIHMS1554664-supplement-Sup_DataSet_6.xlsx-GO_Neuron_ASD-Unnamed_234
Genes (23): ABCA3, APOC1, CCDC3, CDC42EP5, CIB2, ESYT3, GPR32, KDF1, LCP1, LILRB4, LRGUK, LRP8, MPHOSPH6, MVB12A, OR5W2, PARN, PCK1, POLR2D, RASGEF1A, STAR, TBC1D4, TGM2, TKT

Column: NIHMS1554664-supplement-Sup_DataSet_6.xlsx-GO_Neuron_ASD-Unnamed_235
Genes (23): ABL2, CHP1, CNOT9, CYLC2, DGKI, DRD3, ECT2L, EEF1AKMT2, ERLIN2, FCER1G, FCN3, GYPC, LMBRD1, MOCS2, NCAN, NUDT7, OR2T27, RAB4A, RCBTB2, RNASEL, RUVBL1, SCGB2A1, TNS3

Column: NIHMS1554664-supplement-Sup_DataSet_6.xlsx-GO_Neuron_ASD-Unnamed_236
Genes (23): ABI1, ACSL1, BCL10, CABP1, CNOT1, CSKMT, DNAJC7, EPB41, KIF5C, MCL1, MCRS1, OR52B6, PHACTR4, PTGES2, RAC1, RAPGEF5, RBMS3, RC3H1, RPS2, SFN, SLC27A1, STK17A, TDRD9

Column: NIHMS1554664-supplement-Sup_DataSet_6.xlsx-GO_Neuron_ASD-Unnamed_237
Genes (23): ACSBG2, BMP4, CHMP6, CHTF8, CIB2, CLSTN2, CTSK, GPR20, LRRK2, MRPS9, NCOR1, NIBAN2, OR6C75, PDK1, PRKACB, PTGES, RAC1, RHOH, RPL32, SCUBE1, SHCBP1L, SLU7, TRIM16

Column: NIHMS1554664-supplement-Sup_DataSet_6.xlsx-GO_Neuron_ASD-Unnamed_238
Genes (23): ACE, ADGRG1, ANKLE2, APOD, AXIN2, CYP2E1, DAB2IP, DDX19A, EID1, EIF2A, FCGR2A, FNDC1, GLUD1, GYPC, IL1B, KCNB1, KIT, OR51I2, PDE3B, PWP1, RALGPS1, S100A8, TOB1

Column: NIHMS1554664-supplement-Sup_DataSet_6.xlsx-GO_Neuron_ASD-Unnamed_239
Genes (22): AKR1C3, ARHGEF39, CARMIL2, CCN3, CDC25C, CETN1, CHD3, DDX56, DMTN, EIF2B5, GGPS1, HSD17B12, ITSN1, MED1, NIBAN2, OR7D2, OSBPL2, RGS14, RPL13A, SNAPIN, SUSD4, VIRMA

Column: NIHMS1554664-supplement-Sup_DataSet_6.xlsx-GO_Neuron_ASD-Unnamed_240
Genes (23): APIP, ARPC5L, BMP6, CST11, DENND4C, EPB41, EPRS1, HAX1, KIF5B, KMT2B, METTL14, NUP62, PARD6G, POM121, RPL11, RTP5, S100A8, SESN2, SPATA2, TBC1D10B, TNFRSF13C, UBAP2, WRN

Column: NIHMS1554664-supplement-Sup_DataSet_6.xlsx-GO_Neuron_ASD-Unnamed_241
Genes (21): AASDHPPT, ABCG1, ACSS2, ATP6V1C2, BMP2, DEDD, DNAI2, FRS3, GPS1, IGF2BP1, IMP4, IPO4, LPCAT1, NRAS, OR2AG2, PRPF18, RPS27A, RPS3A, SERBP1, SNX18, TLN1

Column: NIHMS1554664-supplement-Sup_DataSet_6.xlsx-GO_Neuron_ASD-Unnamed_242
Genes (21): BPTF, CDK9, CELF3, CHUK, GGTLC1, ID1, IDO1, ITGB2, KALRN, METTL3, NF1, OR7A5, RALB, REG3G, RPS8, SAMD8, SDCBP, SYTL2, TAS1R2, TNIP1, TOR1AIP2

Column: NIHMS1554664-supplement-Sup_DataSet_6.xlsx-GO_Neuron_ASD-Unnamed_243
Genes (21): ABCG4, ACE, AGO3, ARNT, CHRNB2, CPT2, CXCR5, E2F7, FADS1, HACL1, HSPD1, NHP2, OR2A4, OR6C6, RAB5A, RALGAPB, RGPD4, SORL1, SYNJ2BP, TEX10, TRIM29

Column: NIHMS1554664-supplement-Sup_DataSet_6.xlsx-GO_Neuron_ASD-Unnamed_244
Genes (21): ALDOA, API5, ATG3, CHRNB2, FARS2, GRIN2C, HSF2BP, HSPA6, ITPKA, KIT, KPNA5, LAT, NFKBIZ, NR1H2, OR6N2, PKLR, RDX, RGS19, SETD2, THRA, TRMO

Column: NIHMS1554664-supplement-Sup_DataSet_6.xlsx-GO_Neuron_ASD-Unnamed_245
Genes (21): ACLY, CCR5, CDKAL1, CFAP157, CHD2, IST1, KIF23, LDLRAP1, MUC4, NCBP1, NR1D1, OR2G6, OXSM, RASGRP1, RPS27A, RUBCN, SHANK1, SRC, SYNPO2L, TAX1BP3, THBS1

Column: NIHMS1554664-supplement-Sup_DataSet_6.xlsx-GO_Neuron_ASD-Unnamed_246
Genes (21): ACOX1, AGAP5, ARHGEF33, BDH1, DDX23, EIF2B5, IRF3, ITGA11, OLAH, OR2L13, POLR2D, PRKAB2, RNF169, RPF2, RPL35, RPL7L1, SKA2, SLC45A3, SNCA, SPTBN5, TAMALIN

Column: NIHMS1554664-supplement-Sup_DataSet_6.xlsx-GO_Neuron_ASD-Unnamed_247
Genes (21): ADAM10, AGFG1, APOA2, ARHGEF28, ATP2A2, CISD2, DIS3L2, EGFR, MCCC2, MYO10, OR5K4, PATL1, PFKM, RABGGTB, RACGAP1, RPLP1, RPS6, RXFP3, SHANK2, SIX1, TOPORS

Column: NIHMS1554664-supplement-Sup_DataSet_6.xlsx-GO_Neuron_ASD-Unnamed_248
Genes (22): ADAM10, ADIPOR1, ALOX15, ARHGEF38, CAMK2N1, CCDC42, CNOT9, DHX36, FNBP1L, HOXB4, MAP2K2, MRPS28, NOL8, OR6M1, PIK3R1, PLCE1, PLK2, PLOD2, PPARG, RALGAPA1, TAF8, TEPSIN

Column: NIHMS1554664-supplement-Sup_DataSet_6.xlsx-GO_Neuron_ASD-Unnamed_249
Genes (22): ABCG1, ABI2, ACMSD, ACTR2, ARHGEF25, BRSK2, CD2AP, DISC1, GATAD2A, GNG3, LIX1, MRGPRX2, NARS2, OR8A1, PER2, RAB1A, RAP1B, RPL32, RPL7, RUVBL1, TNIP1, TSSK3

Column: NIHMS1554664-supplement-Sup_DataSet_6.xlsx-GO_Neuron_ASD-Unnamed_250
Genes (21): ACSS1, ALKBH8, ATG12, CHEK2, EIF3H, EMILIN1, IPO9, ITGAV, JAK1, KLF2, LRRTM1, LSS, METTL14, MYO1D, OR6K2, PCP2, PRKAA1, RASGEF1B, SRRM2, TDRD5, TNFRSF21

Column: NIHMS1554664-supplement-Sup_DataSet_6.xlsx-GO_Neuron_ASD-Unnamed_251
Genes (21): ANXA7, CCNYL1, DDX10, FAM107A, FGF5, GABRG1, GTF2B, HKDC1, KMT5A, MFHAS1, OR10J1, RIN1, RPL7A, RPS3A, SMARCA4, SPRN, SSTR4, TLK2, TMOD3, VAV2, VCAM1

Column: NIHMS1554664-supplement-Sup_DataSet_6.xlsx-GO_Neuron_ASD-Unnamed_252
Genes (21): ARHGAP1, ARHGAP24, ATIC, ATP6V1B2, BCAN, CDCA2, DNHD1, DPH7, EFCAB7, FDPS, FGF2, GABRB1, HK1, KCNJ3, OR2C3, PNPT1, POLR3D, PYGO2, RNF6, RPL37, SERPING1

Column: NIHMS1554664-supplement-Sup_DataSet_6.xlsx-GO_Neuron_ASD-Unnamed_253
Genes (21): ADORA1, AKAP9, ANTXR2, ATP6V0D2, EGF, EIF3M, FGFR4, HEXIM2, IDH1, LPIN3, OR10S1, PNRC1, PRG3, PROK2, PTPRJ, RAD51B, RANBP17, SCARB2, SEPTIN5, TBC1D10C, THUMPD2

Column: NIHMS1554664-supplement-Sup_DataSet_6.xlsx-GO_Neuron_ASD-Unnamed_254
Genes (20): A2M, ACOX1, ANGPTL3, ATOH8, CELF1, CIP2A, DDX28, EVI2B, FGD4, GNAI1, GRIK3, IPO7, MTDH, OLA1, PAK1, PNLDC1, PRXL2B, RPS24, SHROOM3, TGFBR2

Column: NIHMS1554664-supplement-Sup_DataSet_6.xlsx-GO_Neuron_ASD-Unnamed_255
Genes (20): ALOX5AP, BSN, C9orf72, CD2BP2, CNEP1R1, CTLA4, DGCR8, EIF5A2, FGF19, ITGAV, KLHDC8B, OR8D1, PARVG, PEX5, RABEP2, RPS3, RUVBL2, SLC45A3, SSB, VIP

Column: NIHMS1554664-supplement-Sup_DataSet_6.xlsx-GO_Neuron_ASD-Unnamed_256
Genes (21): DDX41, DIAPH3, GART, GRIK2, ICA1L, ICOS, JUN, KIF18B, LRSAM1, LSM14B, MORC2, NUP62, OR2T3, PCBP1, PIANP, PRKAA2, RPL7, TKFC, USP8, WDR12, YWHAH

Column: NIHMS1554664-supplement-Sup_DataSet_6.xlsx-GO_Neuron_ASD-Unnamed_257
Genes (21): ARL2, ATF4, CBR1, CCR1, CDKN2A, DNAH2, FCGR1A, GIT2, GPER1, GRTP1, HSD17B4, INTS14, NRBF2, OR5AC2, PPP1CC, RIC8A, RNF34, RPL39L, TMOD3, WNT4, YTHDF1

Column: NIHMS1554664-supplement-Sup_DataSet_6.xlsx-GO_Neuron_ASD-Unnamed_258
Genes (21): ADPGK, ALS2CL, CDK5, DDX51, DRD2, EMCN, FAU, FGF7, GFI1, IQGAP1, KATNA1, LPIN1, NCKIPSD, PPA2, RPL7A, SEMA7A, SFMBT1, SMO, TIRAP, TRPV1, ZNF217

Column: NIHMS1554664-supplement-Sup_DataSet_6.xlsx-GO_Neuron_ASD-Unnamed_259
Genes (21): ADIPOR1, ANXA5, ATM, ATPAF2, CD226, CNOT12, EIF4E, ELMOD2, FGF2, FGF3, INTS12, IQGAP1, LDHA, MYOD1, OR14A16, PHB2, PMVK, POC1A, RAD51D, TGFB1I1, TMUB1
